Paper: PMC3574668
Source: Rummagene, which extracts columns of genes from supplementary tables. Genes are given as human symbols even where the study used another organism, and not in the table's order.

Column: sensors-13-00119.nxml--ID
Caption: accuracy than the results of the segmented BA-SLAM. The quantitative results are shown in **Table 1**  Check errors of the eight GCPsK7K5K3K8K9F2G3H2Average
Genes (7): KRT3, KRT7, RLN2, BAG6, KRT9, KRT5, F2
